Paper: PMC7982650 (part 22 of 45)
Source: Rummagene, which extracts columns of genes from supplementary tables. Genes are given as human symbols even where the study used another organism, and not in the table's order.

Column: Data_Sheet_2.xlsx-Table_S6-Unnamed_8
Caption: (Ishigaki et al., 2020). The details of the two GWAS data are provided in **Supplementary Table 1**  Click here for additional data file
Genes (2014): ABI1, ABI3, ABR, ABRACL, ACAP1, ACER3, ACP3, ACSL3, ACTB, ACTG1, ACTR2, ACTR3, ACY3, ADA, ADA2, ADAM19, ADAM28, ADAM8, ADAP2, ADCY7, ADCY9, ADGB, ADGRE2, ADGRE3, ADGRE5, ADGRG5, ADISSP, ADORA2A, ADORA2B, ADPGK, ADPRH, AFF3, AFG1L, AGO2, AGTPBP1, AHR, AIF1, AIM2, AKAP12, AKAP13, AKIRIN2, AKNA, AKR1B1, ALDH3B1, ALDOA, ALOX15, ALOX5, ALOX5AP, ALPK1, ALPK3, AMD1, AMPD2, AMPD3, ANK1, ANKDD1A, ANKDD1B, ANKLE2, ANKRD11, ANKRD12, ANKRD22, ANKRD33B, ANKRD37, ANKRD44, ANKRD55, ANP32B, ANXA1, ANXA11, ANXA5, AOAH, AP1G2, AP1S3, AP2S1, APAF1, APBB1IP, APOBEC3A, APOBEC3C, APOBEC3G, APOBR, APOL3, APOL4, APPL1, APRT, APTX, AREG, ARF3, ARF5, ARF6, ARFGAP3, ARHGAP10, ARHGAP15, ARHGAP18, ARHGAP20, ARHGAP22, ARHGAP25, ARHGAP26, ARHGAP27, ARHGAP30, ARHGAP45, ARHGAP9, ARHGDIA, ARHGDIB, ARHGEF1, ARHGEF2, ARID3A, ARID5A, ARL11, ARL4A, ARL4C, ARL5A, ARL5B, ARL6IP5, ARL8B, ARPC1B, ARPC2, ARPC3, ARPC4, ARPC5, ARRB2, ARRDC1, ASAP1, ASB2, ASCL4, ASPHD2, ASXL2, ATF7IP, ATG16L2, ATG3, ATOSB, ATP1A1, ATP1B3, ATP2B1, ATP5F1E, ATP5MC2, ATP5MG, ATP5PB, ATP6V0D1, ATP6V1B2, ATP6V1F, ATP8B4, ATPAF2, ATXN2L, AVPI1, AXL, B2M, B3GNT5, B3GNT7, BACC1, BAG3, BANK1, BANP, BASP1, BATF3, BAX, BAZ1A, BBX, BCAS2, BCAT1, BCL10, BCL11A, BCL2, BCL2A1, BCL2L11, BCL2L14, BCL3, BEND5, BEND6, BHLHE40, BHLHE41, BICD2, BID, BIK, BIN1, BIN2, BIRC3, BLOC1S2, BLOC1S6, BLVRA, BMP8B, BNIP3L, BORCS5, BRCA2, BRK1, BTBD19, BTF3, BTG1, BTG3, BTLA, BTN2A2, BZW1, BZW2, C10orf105, C11orf21, C17orf107, C19orf38, C19orf73, C19orf84, C1QBP, C1orf162, C1orf54, C1orf56, C2orf81, C3AR1, C4orf33, C4orf46, C5AR1, C9orf72, CACNA1G, CACNA2D3, CACNA2D4, CACYBP, CALHM2, CALHM6, CALM2, CAMK1D, CAMK2D, CAMP, CAMSAP3, CAP1, CAPG, CAPNS1, CAPZA1, CAPZB, CARD11, CARD16, CARD19, CARD9, CASP1, CASP4, CASP9, CASS4, CATSPER1, CBARP, CBFA2T3, CBFB, CBL, CBX3, CBX6, CCDC112, CCDC136, CCDC146, CCDC6, CCDC69, CCDC81, CCDC88A, CCL17, CCL19, CCL22, CCNA1, CCND2, CCND3, CCNDBP1, CCNH, CCNI, CCR1, CCR2, CCR5, CCR7, CCR9, CCRL2, CCSER1, CCT8, CD101, CD180, CD19, CD1A, CD1B, CD1C, CD1D, CD1E, CD207, CD22, CD226, CD244, CD300A, CD300C, CD300E, CD300LB, CD300LF, CD33, CD37, CD38, CD4, CD40, CD44, CD47, CD48, CD52, CD53, CD55, CD58, CD68, CD70, CD72, CD74, CD80, CD83, CD84, CD86, CDC37, CDC42, CDC42EP2, CDC42EP3, CDC42SE1, CDC42SE2, CDCA7, CDCP1, CDK2AP1, CDKN1A, CDKN2D, CDT1, CEACAM21, CEACAM3, CEACAM4, CEBPE, CELF2, CEP135, CEP15, CEP170, CEP55, CEP68, CERS6, CFAP119, CFL1, CFLAR, CGAS, CHAF1A, CHD1, CHD9, CHMP1B, CHMP4A, CHMP4B, CHORDC1, CHRNE, CHST11, CHST2, CIITA, CIMAP1B, CIRBP, CKAP2, CKLF, CKS2, CLEC10A, CLEC12A, CLEC17A, CLEC1A, CLEC2B, CLEC4A, CLEC4C, CLEC4D, CLEC4E, CLEC4F, CLEC5A, CLEC6A, CLEC7A, CLEC9A, CLIC1, CLK1, CLN8, CLNK, CLNS1A, CLSPN, CMIP, CMTM3, CMTM6, CMTM7, CNDP2, CNFN, CNN2, CNOT9, CNPPD1, CNPY3, CNR2, CNTRL, COL8A2, COL9A2, COMMD6, COMMD8, COPS3, CORO1A, CORO1C, CORO7, COTL1, COX19, COX4I1, COXFA4L3, CPPED1, CPVL, CREB1, CREB5, CREM, CRIP1, CRLF3, CRTAM, CSF1R, CSF2RB, CSF3R, CSGALNACT2, CSK, CSNK1A1, CSRNP1, CST3, CST6, CST7, CSTA, CSTB, CTDNEP1, CTNNBIP1, CTNNBL1, CTSH, CTSS, CTSZ, CTTNBP2NL, CUL3, CUX1, CX3CR1, CXCL16, CXCL8, CXCL9, CXCR2, CXCR4, CXCR5, CYB5R4, CYBA, CYCS, CYLD, CYP2S1, CYRIA, CYRIB, CYSLTR2, CYTH1, CYTH4, CYTIP, DAPP1, DBNL, DCK, DCP2, DCX, DDIT4, DDX21, DDX27, DDX5, DDX55, DEF6, DEGS1, DEK, DENND1B, DENND1C, DENND3, DENND6B, DGKA, DGKZ, DHRS13, DHRS9, DHX36, DISC1, DLGAP3, DLX2, DNAH17, DNAJA1, DNAJA4, DNAJB1, DNAJB14, DNAJB6, DNAJC15, DNAJC4, DNAJC5B, DNAJC7, DNASE1L3, DNMBP, DNMT1, DNTTIP2, DOCK10, DOCK2, DOCK5, DOCK8, DOK1, DOK2, DPEP2, DPYSL2, DRAM1, DRAM2, DRAP1, DSE, DUOX1, DUSP1, DUSP18, DUSP2, DUSP4, DUSP5, DYNC1LI1, E2F4, EAF2, EBI3, EDEM1, EEF1A1, EEF1B2, EEF1G, EEF2, EEIG2, EFHD2, EGLN3, EGR3, EGR4, EHBP1L1, EHF, EIF1, EIF2A, EIF2AK3, EIF2AK4, EIF3D, EIF3F, EIF3G, EIF3K, EIF3L, EIF3M, EIF4A1, EIF4A3, EIF4E, EIF5, EIF5A, EIF5AL1, ELAVL4, ELF1, ELMO1, EMB, EMILIN2, EMP3, ENO1, ENOX1, ENSA, ENTHD1, ENTPD1, ENTPD7, EPB41L3, EPHB3, EPSTI1, ERCC1, EREG, ERICH1, ERMN, ERP44, ETF1, ETHE1, ETV3, ETV6, EVI2A, EVI2B, EVL, EZH2, EZR, F13A1, FAAP20, FABP5, FABP7, FAM110A, FAM111A, FAM117B, FAM135A, FAM43A, FAM78A, FAN1, FANCD2, FAR1, FAR2, FARP2, FAU, FBL, FBXO27, FBXO33, FBXO34, FCER1A, FCER1G, FCGR1A, FCGR2A, FCGR2B, FCGRT, FCHO1, FCHSD2, FCN1, FCRLA, FERMT3, FES, FGD2, FGD3, FGD4, FGL2, FGR, FHOD1, FIBCD1, FIBP, FILIP1L, FKBP15, FKBP1A, FKBP1B, FKBP5, FLII, FLT3, FMN1, FMNL1, FMNL2, FMNL3, FNBP1, FNBP4, FNDC9, FNIP2, FOSB, FOSL1, FOSL2, FOXH1, FOXN3, FPR1, FPR2, FPR3, FRMD8, FSCN1, FTCDNL1, FTH1, FUS, FUT7, FUT8, FXYD5, FYB1, FZD1, FZD2, G0S2, G3BP2, GABARAP, GABARAPL2, GADD45B, GALNT3, GALNT7, GALNTL6, GALR2, GAPT, GAS7, GATB, GBGT1, GBP1, GBP4, GCA, GCSAM, GDI2, GEM, GHRL, GIPR, GIT2, GLDN, GLIPR1, GLIPR2, GLRX3, GLS, GLYATL2, GMFG, GMIP, GNA12, GNA13, GNA15, GNAI2, GNAI3, GNAQ, GNAS, GNB2, GNB4, GNG5, GNG7, GNGT2, GOLGA8R, GPA33, GPAT3, GPATCH2L, GPBP1, GPCPD1, GPR132, GPR137B, GPR141, GPR157, GPR18, GPR183, GPR31, GPR35, GPR55, GPR65, GPR84, GPRIN3, GPSM3, GPX1, GRB2, GRIP1, GRK2, GRK3, GRN, GRSF1, GSAP, GSN, GSTM2, GSTP1, GTF2B, GTF2E2, GTF2F2, GTPBP1, GYG1, GZF1, H1-3, H2AC16, H2AC25, H2AX, H2AZ1, H2AZ2, H2BC9, H3-3A, H3-3B, H3-5, HACD4, HAGHL, HAMP, HAPLN3, HAPSTR1, HAS1, HAUS2, HAUS4, HAVCR2, HBEGF, HCAR2, HCAR3, HCK, HCLS1, HCST, HDAC9, HECA, HENMT1, HERPUD1, HGSNAT, HIC1, HIF1A, HIGD2A, HIVEP2, HIVEP3, HK1, HK2, HLA-A, HLA-B, HLA-C, HLA-DMA, HLA-DMB, HLA-DOA, HLA-DOB, HLA-DPA1, HLA-DPB1, HLA-DQA1, HLA-DQA2, HLA-DQB1, HLA-DQB2, HLA-DRA, HLA-DRB1, HLA-DRB5, HLA-F, HMGA1, HMGB1, HMGB2, HMGN1, HMGN2, HMGN3, HMSD, HNRNPA0, HNRNPA1, HNRNPA1L2, HNRNPA2B1, HNRNPA3, HNRNPC, HNRNPD, HNRNPDL, HNRNPF, HNRNPK, HNRNPM, HNRNPU, HNRNPUL1, HOXA9, HPS3, HPS5, HRH2, HSH2D, HSP90AA1, HSPA1A, HSPA1B, HSPA8, HSPB1, HSPD1, HSPH1, HTR3A, HTRA4, HVCN1, ICAM1, ICAM3, ICOSLG, ID2, IDH3A, IDO1, IDO2, IER3, IER5, IFI16, IFI30, IFIH1, IFNGR1, IFNGR2, IFNL1, IGFLR1, IGSF6, IKBIP, IKZF1, IL10, IL10RA, IL12B, IL12RB1, IL15, IL16, IL18, IL18BP, IL18R1, IL19, IL1A, IL1B, IL1R2, IL21R, IL22RA2, IL23A, IL27RA, IL40, IL4I1, IMPDH1, INHBA, INIP, INPP4A, INPP5B, INPP5D, INPP5F, INSIG1, INSYN2A, INTS10, IPO13, IQGAP1, IRAG2, IRAK2, IRAK3, IRAK4, IRF1, IRF2BP1, IRF4, IRF7, IRF8, ISG15, ISG20, ITGA4, ITGAL, ITGAM, ITGAX, ITGB2, ITGB7, ITGB8, ITPR1, ITPRIPL1, ITSN2, JAK1, JAK2, JAK3, JAML, JARID2, JAZF1, JHY, JMJD1C, JMJD6, JOSD1, JPT1, JUNB, KBTBD8, KCNAB2, KCNC3, KCNK13, KCNK6, KCNMB1, KCNN4, KCNQ1, KCTD12, KDM2B, KDM4B, KDM6B, KDM7A, KHDRBS1, KHDRBS2, KIAA0513, KIAA0930, KIF16B, KIF17, KIF2A, KIFC1, KISS1R, KLF3, KLF4, KLHL6, KMO, KMT2E, KPNA2, KTI12, KYNU, LACC1, LAIR1, LAMB3, LAMP3, LAMP5, LAMTOR4, LAP3, LAPTM5, LAT2, LCP1, LCP2, LDHB, LDLRAD3, LDLRAD4, LFNG, LGALS1, LGALS2, LGALS3, LGALS9, LILRA1, LILRA2, LILRA4, LILRA5, LILRB1, LILRB2, LILRB3, LILRB4, LIMD2, LIMK1, LIMS1, LIPH, LIPN, LITAF, LMBR1L, LMNB1, LMOD3, LONRF1, LPAR5, LPAR6, LPCAT2, LPXN, LRCH4, LRIF1, LRRC25, LRRC8C, LRRFIP1, LRRK1, LRRK2, LSM6, LSM7, LSM8, LSP1, LST1, LTA4H, LTB, LTB4R, LY75, LY86, LY9, LY96, LYL1, LYN, LYPD3, LYST, LYZ, M1AP, M6PR, MACROH2A1, MACROH2A2, MAD1L1, MAFF, MALT1, MAN2B1, MANBA, MAP2K1, MAP2K3, MAP3K8, MAP4K1, MAP7D1, MAPK1IP1L, MAPRE1, MARCKSL1, MASTL, MAT2A, MATR3, MB21D2, MBNL1, MBOAT2, MBOAT7, MBP, MCEMP1, MCL1, MCM5, MCOLN2, MCTP1, MCUB, MDFIC, ME2, MED12L, MED13L, MED28, MEF2A, MEF2C, MEFV, MEIKIN, METRNL, METTL9, MEX3B, MFNG, MFSD1, MFSD2A, MGAT1, MIA, MICAL1, MIDEAS, MIDN, MIF4GD, MILR1, MIOS, MIS18BP1, MKNK2, MKRN1, MMP25, MNDA, MNMIP1, MOB1A, MOB3A, MOB3B, MPEG1, MPHOSPH6, MPND, MRAP2, MRC1, MRE11, MREG, MRPL18, MRPL3, MRPS6, MRTFA, MS4A1, MS4A14, MS4A4E, MS4A6A, MS4A6E, MSLN, MSRA, MTHFD1L, MTHFD2, MTHFR, MTMR14, MTMR9, MTPN, MVB12B, MVP, MX1, MX2, MXD1, MYADM, MYB, MYCBP2, MYCL, MYD88, MYEF2, MYH15, MYL11, MYL12A, MYL6, MYO1F, MYO1G, MYO9B, MYOF, N4BP2, N4BP2L1, NAA35, NAAA, NABP1, NACA, NAF1, NAGA, NAGK, NAIP, NAMPT, NANS, NAP1L1, NAPSA, NAV1, NBEAL1, NBEAL2, NBPF14, NCAM1, NCCRP1, NCF1, NCF2, NCF4, NCKAP1L, NCKAP5, NCKAP5L, NCOR1, NCR3LG1, NDE1, NDEL1, NEGR1, NEMF, NET1, NETO2, NFAM1, NFAT5, NFATC1, NFE2L2, NFE2L3, NFKB1, NFKB2, NFKBIA, NFKBID, NFKBIE, NGLY1, NHLRC4, NIBAN1, NICOL1, NIN, NINJ1, NIPSNAP3B, NKX3-1, NLRC4, NLRP3, NME8, NMI, NOD2, NOP53, NOPCHAP1, NOTCH2, NPC2, NPFFR1, NPM1, NPM3, NR4A1, NR4A2, NR4A3, NRARP, NRG1, NRGN, NRIP3, NRROS, NSMAF, NTNG1, NUBP1, NUCLEOLIN, NUDT1, NUP210, NUP62, NUP93, NUP98, OAT, OAZ1, OGFRL1, OLAH, OLR1, ORAI2, ORC6, OSBPL8, OSCAR, OSER1, OSM, OSTF1, OTUB1, OTUD1, OTULINL, OXA1L, OXCT2, OXSR1, P2RX7, P2RY1, P2RY12, P2RY13, P2RY14, P2RY6, PABPC1, PABPC4, PACC1, PACS1, PACSIN2, PADI2, PADI4, PAFAH1B1, PAK1, PAK2, PALD1, PARM1, PARVB, PARVG, PCBP1, PCBP2, PCF11, PCGF6, PCLAF, PCNX2, PDCL3, PDE4A, PDE4B, PDE6G, PDE7A, PDGFB, PDIK1L, PDSS1, PDZD7, PEA15, PELI1, PER1, PFDN5, PFKFB3, PFKP, PFN1, PGLS, PGM2, PHACTR1, PHF11, PHF19, PHF20, PHLDA2, PIAS1, PICALM, PIK3CG, PIK3R5, PIK3R6, PILRA, PIM3, PIP4K2A, PITPNA, PKIB, PKM, PKP2, PLA1A, PLAC8, PLAGL1, PLAUR, PLB1, PLBD1, PLCB2, PLCD1, PLD4, PLEK, PLEKHA2, PLEKHA3, PLEKHB2, PLEKHG2, PLEKHG7, PLEKHO1, PLEKHO2, PLIN3, PLK3, PLSCR1, PLXDC2, PLXNC1, PMAIP1, PNLDC1, PNOC, PNP, PNPLA8, PNRC1, PNRC2, POGLUT1, POLR1D, POLR1F, POMC, POU2F2, PPA1, PPHLN1, PPIA, PPIF, PPM1F, PPM1G, PPM1J, PPM1K, PPM1M, PPM1N, PPP1CA, PPP1CB, PPP1CC, PPP1R12A, PPP1R15A, PPP1R18, PPP1R2, PPP2R5D, PPP4C, PPT1, PPY, PRAM1, PRCP, PRDM1, PRDM2, PRDM8, PREX1, PRKAR2B, PRKCB, PRKCD, PRKD3, PRMT1, PRMT2, PRMT9, PRNP, PRPF38B, PRR11, PRR13, PRRG4, PRXL2C, PSAP, PSMA1, PSMA2, PSMA6, PSMB10, PSMB8, PSMB9, PSME1, PSME2, PSMG2, PSTPIP1, PSTPIP2, PTAFR, PTGER4, PTGIR, PTGS1, PTGS2, PTK2B, PTMA, PTP4A2, PTPN1, PTPN18, PTPN2, PTPN22, PTPN6, PTPN7, PTPRC, PTPRE, PTPRO, PTRHD1, PTTG1, PTX3, PWWP2B, PYCARD, QPCT, QTGAL, R3HDM4, RAB10, RAB11FIP1, RAB20, RAB29, RAB31, RAB32, RAB34, RAB38, RAB4B, RAB5A, RAB7A, RAB8A, RAB8B, RAC1, RAC2, RACK1, RALA, RALB, RALY, RAN, RANBP2, RAP1A, RAP1B, RAP1GDS1, RAP2B, RAPGEF1, RARA, RASA4, RASAL1, RASGEF1B, RASGRF1, RASGRP2, RASGRP3, RASGRP4, RASSF2, RASSF3, RASSF4, RASSF5, RB1, RBBP6, RBBP8, RBM25, RBM39, RBPJ, RBX1, RCC2, RCOR1, RCSD1, REC8, REEP4, REL, RELB, RELT, RETN, REV3L, RFPL4A, RFTN1, RFX5, RGCC, RGS1, RGS10, RGS13, RGS18, RGS19, RGS2, RHEBL1, RHEX, RHOA, RHOF, RHOG, RHOQ, RILPL2, RIMOC1, RIN3, RIPK2, RIPK3, RIPOR2, RLF, RMI2, RNASE2, RNASE3, RNASE6, RNASEH2B, RNASEK, RNASET2, RNF130, RNF135, RNF138, RNF144B, RNF145, RNF149, RNF166, RNF168, RNF175, RNF19B, RNF31, RNH1, RNPS1, ROBO3, ROCK1, ROGDI, RPA2, RPIA, RPL10A, RPL11, RPL12, RPL13, RPL13A, RPL14, RPL15, RPL17, RPL18, RPL18A, RPL19, RPL21, RPL22, RPL23, RPL23A, RPL24, RPL26, RPL27, RPL27A, RPL28, RPL29, RPL3, RPL31, RPL32, RPL34, RPL35, RPL35A, RPL36, RPL36AL, RPL37, RPL37A, RPL38, RPL4, RPL41, RPL5, RPL6, RPL7, RPL7A, RPL9, RPLP0, RPLP1, RPLP2, RPS10, RPS11, RPS12, RPS13, RPS14, RPS15, RPS15A, RPS16, RPS17, RPS18, RPS19, RPS2, RPS21, RPS23, RPS24, RPS25, RPS27, RPS27A, RPS28, RPS29, RPS3, RPS3A, RPS5, RPS6, RPS6KA1, RPS6KA4, RPS7, RPS8, RPS9, RPSA, RSL1D1, RSL24D1, RSPH4A, RSRP1, RTF2, RTN1, RTRAF, RUBCNL, RUFY3, RUFY4, RUMY1, RUNX1, RUNX2, RUNX3, RYBP, RYR1, S100A10, S100A11, S100A12, S100A4, S100A6, S100A8, S100A9, S100B, S100Z, S1PR4, SACS, SAFB, SAMD9L, SAMHD1, SAMSN1, SAP30, SARAF, SATB1, SBNO1, SCAF11, SCARF1, SCIMP, SCLT1, SCNM1, SCRN1, SEC11A, SEC14L1, SECTM1, SEL1L3, SELENOK, SELENOT, SELL, SELPLG, SEMA4A, SEMA4D, SEMA7A, SERP1, SERPINB1, SERPINB8, SERPINB9, SERTAD2, SESN3, SET, SETDB2, SEZ6L, SFPQ, SFT2D1, SFXN3, SGK1, SH2B2, SH2B3, SH3BGRL3, SH3BP1, SH3BP5, SH3TC1, SHCBP1, SHKBP1, SHOC2, SHTN1, SIDT1, SIGLEC10, SIGLEC14, SIGLEC5, SIGLEC6, SIGLEC7, SIGLEC9, SINHCAF, SIRAL2, SIRPA, SIRT1, SKAP2, SKIL, SLAMF7, SLAMF8, SLAMF9, SLC11A1, SLC12A3, SLC15A3, SLC16A3, SLC16A6, SLC1A3, SLC1A5, SLC20A1, SLC22A14, SLC22A16, SLC23A3, SLC24A4, SLC25A19, SLC25A24, SLC25A29, SLC25A36, SLC25A37, SLC25A44, SLC2A1, SLC2A3, SLC2A6, SLC30A1, SLC31A2, SLC35E4, SLC35F2, SLC38A1, SLC3A2, SLC41A2, SLC43A2, SLC46A2, SLC46A3, SLC4A3, SLC5A3, SLC66A3, SLC6A6, SLC75A1, SLC7A1, SLC7A11, SLC7A5, SLC7A7, SLC8A1, SLC8B1, SLC9A9, SLCO3A1, SLCO4A1, SLCO5A1, SLFN11, SMAP2, SMARCA5, SMC4, SMCHD1, SMCO4, SMDT1, SMPD3, SNAI1, SNAI3, SNAP23, SNCA, SNN, SNRNP25, SNRNP40, SNRPA, SNRPB, SNU13, SNX10, SNX2, SNX20, SNX29, SNX3, SNX30, SNX5, SNX8, SNX9, SOCS3, SOCS4, SOD2, SP110, SP140, SPAG7, SPAG9, SPART, SPATC1, SPDYA, SPECC1, SPHK1, SPI1, SPIB, SPINK2, SPINT1, SPINT2, SPN, SPNS3, SPTLC2, SQOR, SRC, SRGAP1, SRGAP2, SRGAP2B, SRGAP2C, SRGN, SRI, SRRM1, SRSF2, SRSF3, SRSF7, SRSF9, SS18L2, ST14, ST18, ST3GAL5, ST3GAL6, ST8SIA4, STAC3, STARD3NL, STAT1, STAT5A, STK10, STK17A, STK17B, STK38L, STK4, STMN1, STX11, STX12, STX4, STX7, STXBP2, SUB1, SUCO, SULF2, SUMO2, SUMO3, SUPT4H1, SUSD1, SUSD3, SUSD6, SVOP, SYCP2L, SYK, SYNE3, SYNGR2, TACC1, TACC3, TACSTD2, TAF10, TAF4B, TAF7, TAGAP, TAGLN2, TALDO1, TAMALIN, TANK, TAOK3, TAP1, TAP2, TAX1BP3, TBC1D10C, TBC1D22A, TBC1D7, TBC1D9, TBCB, TBXAS1, TCF25, TCIRG1, TCOF1, TCP1, TCTN3, TENT4B, TES, TESPA1, TET2, TEX30, TFEB, TFEC, TGFB1, TGFBI, TGIF1, TGIF2, THAP2, THBD, THEMIS2, THG1L, THOC7, TIAM1, TIFAB, TIGAR, TIGD3, TIPARP, TIPE2, TLE3, TLN1, TLR1, TLR10, TLR2, TLR6, TM6SF1, TMA7, TMC6, TMC8, TMCC3, TMED3, TMEM102, TMEM106A, TMEM107, TMEM120B, TMEM132E, TMEM154, TMEM156, TMEM165, TMEM217, TMEM243, TMEM273, TMEM71, TMEM9B, TMSB10, TMX1, TNF, TNFAIP2, TNFAIP3, TNFAIP6, TNFAIP8, TNFRSF10B, TNFRSF13C, TNFRSF14, TNFRSF1B, TNFRSF8, TNFSF13B, TNFSF14, TNFSF15, TNFSF18, TNIP2, TNNI2, TNNT2, TOB2, TOMM34, TOP3A, TOR1B, TOR2A, TOX, TPI1, TPK1, TPM3, TPM4, TPP1, TPT1, TRA2B, TRABD, TRABD2A, TRAF1, TRAF3, TRAF3IP3, TRAF5, TRAPPC1, TREM1, TRERF1, TRH, TRIM22, TRIM38, TRIM69, TRIM8, TRIT1, TRMT1, TRPS1, TRPV2, TSPAN2, TSPAN32, TSPAN33, TSPO, TSPOAP1, TSPYL5, TTC19, TTF2, TTYH2, TUBA1A, TUBA1B, TUBA1C, TUBB6, TVP23A, TWF2, TXN, TYK2, TYMP, TYROBP, TYSND1, UBA52, UBASH3B, UBC, UBE2D1, UBE2D2, UBE2D3, UBE2E1, UBE2E2, UBE2F, UBE2I, UBE2L3, UBE2L6, UBE2O, UBE2R2, UBL7, UBXN1, UBXN11, UCP2, UNC119, UNC13D, UNC93B1, UPF2, UPK3A, UPP1, UQCRC2, USP15, USP32, USP36, USP53, USPL1, UST, UTF1, UTS2, UVRAG, VAC14, VAMP8, VASH1, VASP, VAV1, VAV3, VCAN, VDAC2, VDR, VENTX, VHL, VIM, VMA22, VMO1, VOPP1, VPS13C, VPS29, VPS35, VRK1, VRK2, VSIR, VSTM1, WAPL, WARS1, WDFY2, WDFY4, WDR1, WDR33, WDR41, WDR49, WIPF1, WSB1, WTAP, XCR1, XRCC6, XYLT1, YBX1, YBX3, YPEL4, YPEL5, YWHAB, YWHAH, YWHAZ, ZBTB1, ZBTB43, ZBTB46, ZC3H12A, ZC3H12D, ZC3HAV1, ZDHHC18, ZDHHC7, ZEB2, ZFAND2A, ZFAND5, ZFP36, ZGLP1, ZMIZ1, ZMIZ2, ZMYND15, ZNF106, ZNF124, ZNF230, ZNF250, ZNF267, ZNF296, ZNF331, ZNF350, ZNF366, ZNF385A, ZNF430, ZNF467, ZNF469, ZNF487, ZNF562, ZNF581, ZNF641, ZNF710, ZNF846, ZNF880, ZNF90, ZNFX1, ZNG1A, ZSWIM7, ZYX

Column: Data_Sheet_2.xlsx-Table_S6-Unnamed_9
Caption: (Ishigaki et al., 2020). The details of the two GWAS data are provided in **Supplementary Table 1**  Click here for additional data file
Genes (1457): AANAT, ABCB9, ABCC8, ABCD2, ABCF3, ABHD14A, ABHD16B, ACAD10, ACADVL, ACAN, ACAP1, ACER1, ACKR1, ACOXL, ACSF3, ACSS1, ACTRT3, ACVR1C, ADA, ADA2, ADAM19, ADAM28, ADAM33, ADCY5, ADGRB3, ADGRG5, ADTRP, AFG1L, AGA, AGAP2, AIM2, AKAP19, AKAP3, AKAP5, AKAP8, AKAP9, AKNA, ALDH1L2, ALG10B, ALG2, ALG5, ALKBH5, AMER2, AMIGO1, AMPD1, ANAPC5, ANGPTL6, ANKDD1A, ANKHD1, ANKLE1, ANKRA2, ANKRD12, ANKRD13A, ANKRD28, ANKRD34B, ANKRD36, ANKRD36B, ANKRD36C, ANKRD37, ANKRD39, ANKRD44, ANKRD53, ANO9, AP1S3, APLNR, APOBEC3D, APOBEC3F, APOBEC3G, APOBEC3H, AQP3, AREG, ARF4, ARFGAP3, ARHGAP11A, ARHGAP11B, ARHGAP19, ARHGAP25, ARHGAP42, ARHGEF17, ARHGEF19, ARID3A, ARID3B, ARID5B, ARL5A, ARMC2, ARRDC5, ARSA, ARSG, ASB3, ASNS, ASPHD2, ASTN2, ATAD3C, ATF4, ATF7IP, ATG101, ATG16L1, ATG2A, ATM, ATOSA, ATP10B, ATP11B, ATP13A1, ATP2A3, ATP5F1A, ATP5MGL, ATP6V0A4, ATP6V1G2, ATP8A1, ATP8B2, ATXN1L, AUH, AURKB, B2M, B3GALNT2, B3GALT1, B3GALT4, B3GNT9, B4GALT3, B4GALT4, B4GALT7, B9D1, BACH1, BAK1, BARD1, BASP1, BATF, BAZ1B, BBC3, BBS9, BCAS2, BCDIN3D, BCL2L11, BEND4, BET1L, BFSP1, BFSP2, BHLHE41, BICD1, BICDL1, BIK, BIRC3, BLM, BLNK, BMP4, BORCS5, BORCS6, BORCS8-MEF2B, BRCA2, BRSK1, BSCL2, BTAF1, BTG2, BTG3, BTLA, BTN1A1, BTN2A1, BTN2A2, BTN3A1, BTN3A2, BUB1, C10orf88, C11orf21, C11orf24, C16orf54, C17orf67, C19orf38, C19orf73, C19orf81, C1QTNF6, C21orf91, C3orf70, C5orf63, C6orf132, C6orf52, CA10, CABP7, CADPS2, CALCOCO1, CALU, CALY, CAMK2A, CAPN10, CARD16, CARMIL1, CARMIL3, CARNMT1, CARS1, CASP10, CASP3, CASZ1, CBX7, CCDC112, CCDC134, CCDC136, CCDC144A, CCDC163, CCDC186, CCDC30, CCDC32, CCDC66, CCDC69, CCDC88C, CCDC9, CCL1, CCL25, CCNC, CCND2, CCNDBP1, CCNI2, CCP110, CCPG1, CCR10, CCR2, CD180, CD19, CD1D, CD2, CD27, CD320, CD38, CD3D, CD48, CD55, CD70, CD79A, CD79B, CD96, CDC20B, CDC42SE2, CDH20, CDHR1, CDHR4, CDK14, CDK2AP2, CDKN1B, CDKN2AIP, CDKN2C, CDRT4, CEACAM21, CEACAM4, CEND1, CENPC, CENPE, CENPM, CEP128, CEP135, CEP57L1, CEP83, CEP97, CERCAM, CES4A, CFAP119, CFAP20, CFAP210, CFAP36, CFAP410, CFAP54, CFAP96, CFLAR, CHAC2, CHD2, CHFR, CHI3L2, CHIA, CHID1, CHIT1, CHMP7, CHODL, CHPF, CHPF2, CHST10, CHST11, CHST12, CHST15, CHST2, CHST6, CIB2, CIBAR2, CIMAP1B, CIP2A, CITED2, CKAP2L, CKMT2, CLCC1, CLEC2D, CLINT1, CLK4, CLMB, CLMP, CLPTM1L, CMTM7, CNGB1, CNKSR1, CNNM1, CNTNAP3, COBLL1, COG6, COL23A1, COL24A1, COL4A4, COL8A1, COL9A3, COPE, COX18, CPAP, CPLX2, CPNE5, CPT1C, CR2, CRACR2A, CRACR2B, CREB3, CREB3L2, CREBZF, CRELD2, CRHR1, CRIM1, CRTAC1, CRTC3, CRYBA4, CRYBB1, CRYBB2, CTAGE1, CTAGE4, CTBS, CTC1, CTLA4, CXCL13, CXCR4, CXCR6, CYBA, CYBC1, CYLD, CYP21A2, CYTH4, CYTIP, DAPP1, DBF4, DBH, DCAF16, DCC, DCP1B, DCPS, DCST1, DDIAS, DDIT4, DDOST, DDX11, DDX19B, DDX6, DEF6, DEF8, DENND1B, DENND1C, DENND3, DENND5B, DENND6B, DERL1, DERL2, DERL3, DGKE, DGLUCY, DHX33, DIDO1, DIPK1A, DLEC1, DLL3, DNAAF1, DNAH2, DNAJB5, DNAJB9, DNAJC1, DNAJC10, DNAJC24, DNAJC3, DNAJC4, DNASE1L2, DNM1L, DNTT, DOK3, DPEP1, DPF3, DPP7, DQX1, DRC10, DSN1, DUSP26, DUSP4, DUSP5, DYRK4, E2F2, E2F5, EAF2, EDEM1, EDEM2, EED, EEF1AKMT3, EFHC1, EFNA2, EHD3, EHMT1, EID3, EIF2AK3, EIF2AK4, ELF1, ELL, ELL2, ELMO3, ELP3, EMB, EMC6, EMID1, EML2, EML5, EMSY, ENAM, ENO2, ENTPD4, EP300, EPB42, EPHA4, ERAP2, ERC1, ERGIC2, ERGIC3, ERI1, ERLEC1, ERMN, ERN1, ERO1B, ESPNL, ESR2, EVI2B, EZR, FAABTP, FAM117A, FAM131C, FAM149A, FAM174A, FAM178B, FAM3C, FAM78A, FAM78B, FANCA, FAS, FASTKD1, FBH1, FBXL16, FBXL20, FBXL8, FBXO16, FBXO32, FBXO5, FBXW7, FCER2, FCHSD2, FCMR, FCRL2, FCRL5, FCRLA, FER1L5, FGFR1OP2, FICD, FKBP11, FKBP14, FKBP2, FLRT2, FLVCR1, FMN2, FMNL1, FN3K, FNBP1, FNBP4, FNDC3A, FNDC3B, FOXB1, FRMD1, FRMPD2, FUT5, FUT8, FUZ, FZD7, GAB1, GABPB1, GAL, GALNT2, GALNT3, GBP3, GDE1, GDPD1, GEMIN7, GET4, GFI1, GGTLC2, GHRL, GIGYF2, GINS1, GINS3, GIPR, GLCCI1, GLG1, GLRX, GMPPA, GMPPB, GNAT2, GNB3, GNB5, GNG7, GNG8, GNL3, GNLY, GOLGA6B, GOLGA8A, GOLGB1, GOLPH3L, GOLT1B, GORASP2, GPBP1, GPHA2, GPHRB, GPR132, GPR155, GPR160, GPR171, GPR180, GPR21, GPRC5D, GPX7, GRAMD1B, GRAMD1C, GRB2, GRIK4, GRK6, GRK7, GRWD1, GSTM2, GSTP1, GTF2B, GTF2E2, GTF3A, GTPBP1, GTPBP3, GYPC, H1-10, H1-3, H1-4, H1-5, H2AC11, H2AC12, H2AC13, H2AC16, H2AC20, H2AC4, H2AC8, H2BC11, H2BC14, H2BC15, H2BC18, H2BC21, H2BC26, H2BC3, H2BC5, H2BC9, H3C10, H3C12, H3C3, H3C7, H3C8, H4C1, H4C16, H4C2, H4C3, H4C5, HAS2, HASPIN, HAUS3, HBB, HBD, HBS1L, HCFC2, HDLBP, HELB, HERPUD1, HID1, HIVEP3, HLA-C, HLA-DOB, HM13, HMCES, HMCN2, HMGCLL1, HMMR, HOXA9, HPCAL4, HSH2D, HSP90B1, HSPA12A, HSPA13, HTR4, HUS1B, ICA1, ICAM2, ICAM3, ICAM4, ICE1, ICOS, IDH2, IFI27L1, IFI27L2, IFNAR1, IFNAR2, IFNLR1, IFT140, IFT46, IFT57, IGL, IGLL1, IGLL5, IGSF3, IKBIP, IKBKE, IKZF1, IKZF2, IKZF3, IL10RA, IL12A, IL15, IL16, IL21R, IL23A, IL27RA, IL4R, IL5RA, ILDR1, IMPDH1, INCENP, INPP4A, INSC, INTS10, INTS3, INTS4, IP6K1, IPPK, IQCB1, IRF1, IRF3, IRF4, IRF7, IRF9, ISCU, ISG20, ISL2, ISLR2, ITFG2, ITGA4, ITGA8, ITGAE, ITGB7, ITM2C, ITPR3, ITPRIPL1, IZUMO4, JCHAIN, JHY, JMJD7-PLA2G4B, JSRP1, KAT6B, KBTBD3, KCNA2, KCNA3, KCNE2, KCNJ3, KCNK1, KCNK12, KCNK5, KCNK6, KCNK9, KCNMA1, KCNN3, KCNN4, KCNQ5, KCNRG, KCNV1, KCP, KCTD21, KCTD4, KCTD9, KDELR1, KDELR2, KDM4B, KHDC1, KIAA0040, KIF19, KIF3C, KIF4B, KISS1R, KIZ, KLF13, KLF3, KLHDC4, KLHDC7B, KLHDC8A, KLHL14, KLHL6, KLK1, KLK10, KLK2, KNTC1, KRT10, KRTAP4-12, LAG3, LAIR2, LAMP3, LAMP5, LARP1B, LAX1, LBHD1, LCA5, LCN1, LCN8, LCORL, LDHB, LEFTY2, LEMD3, LGR5, LHFPL4, LHX1, LHX6, LIFR, LIG1, LIG4, LIMD2, LIPT2, LMAN1, LMAN2, LMF1, LMLN, LMTK3, LPAR2, LPCAT4, LPIN1, LPXN, LRIG1, LRP10, LRP2BP, LRPAP1, LRRC1, LRRC37A, LRRC4, LRRC66, LRRC8C, LRRD1, LRRK1, LRWD1, LSP1, LY9, LZTFL1, MACC1, MALT1, MAN1A1, MAN1A2, MAN2B1, MANEA, MANF, MAP2K7, MAP3K9, MAP4K1, MAP7D1, MAPK13, MB21D2, MBD1, MBNL2, MBTPS1, MC4R, MCEE, MCPH1, MDH1B, MDM2, MED26, MEF2C, MEI1, METTL6, METTL8, MFNG, MGAT2, MIEF2, MINAR1, MINDY3, MIOX, MIS18BP1, MIXL1, MLEC, MLKL, MNMIP1, MOGS, MOXD1, MPG, MPHOSPH8, MRPS31, MS4A10, MSI2, MSLN, MSMP, MTCL2, MTERF4, MTG1, MTHFD2, MTO1, MTRFR, MTX3, MUTYH, MXD3, MYBL2, MYCBP2, MYDGF, MYF6, MYH15, MYL2, MYL4, MYL6B, MYO16, MYO1G, MYOCD, MYRFL, MZB1, MZF1, MZT2B, N4BP2, NANS, NAP1L4, NBAS, NCBP3, NCF1, NCF4, NCLN, NCOA3, NDEL1, NECTIN1, NETO2, NEUROD2, NGLY1, NLRP1, NLRP14, NLRP7, NME8, NMT2, NOA1, NOMO1, NOMO2, NOMO3, NPAS1, NPAT, NPIPB11, NRDC, NRROS, NSD3, NSMCE3, NT5C3A, NUAK2, NUCB2, NUDT18, NUDT22, NUDT4, NUGGC, NUP188, NUP210, NUS1, NUSAP1, NXPE3, NXPE4, OAZ1, OBP2A, OBSL1, OCA2, ODAD1, ODC1, ODF2L, OGFOD3, OLAH, OPRM1, OR2C1, ORAI2, OSBPL10, OSCP1, OSTC, OTP, OXCT1, P2RX1, P2RX5, P2RX6, P4HTM, PAFAH1B1, PAOX, PAPLN, PARM1, PARP1, PARP2, PATL2, PBX4, PCDHA13, PCDHGC3, PCED1B, PCGF3, PCP4L1, PDCD1, PDE3A, PDE4B, PDE4D, PDIA6, PDK1, PDXK, PELI1, PFKFB4, PGAP1, PGLYRP1, PGM3, PGM5, PHACTR3, PHIP, PHYKPL, PIERCE2, PIF1, PIK3CG, PIK3R5, PIM1, PIP5K1B, PIP5KL1, PIWIL2, PJVK, PKDREJ, PKHD1L1, PKP1, PLA2G2C, PLA2G2D, PLD4, PLEKHA8, PLEKHM3, PLEKHN1, PLPP5, PM20D1, PMEPA1, PMM2, PNISR, PNKP, PNOC, POLR3D, POU2AF1, POU2F2, POU4F1, PPCDC, PPFIBP2, PPIB, PPM1J, PPM1K, PPOX, PPP1CC, PPP2R2A, PPP2R5B, PPP3CC, PRC1, PRDM1, PRDM15, PRDM2, PRDM5, PREB, PRKD2, PRKD3, PROCA1, PRPH2, PRPS1L1, PRPSAP2, PRSS16, PRSS21, PSMA8, PTCH2, PTGIS, PTK2B, PTPN1, PTPN13, PTPN2, PTPN7, PTPRCAP, PTTG1, PYCR1, PYGB, QPCT, QPCTL, QTRT1, RAB2B, RAB30, RAB36, RAB3D, RAB3GAP1, RAB8A, RABAC1, RABEP2, RAC2, RAD17, RAD9A, RALGPS2, RALY, RANGRF, RAPGEF1, RAPSN, RASA2, RASAL3, RASGRP1, RASGRP3, RASSF6, RASSF9, RBBP4, RBFOX3, RBM33, RBM34, RBM4, RBM48, RBM6, RCSD1, REC8, RELB, RELT, RFPL4AL1, RGPD3, RGS1, RGS13, RHBDD1, RHBDF2, RHCE, RHD, RHEX, RHOF, RHOH, RIC3, RICTOR, RINL, RLN2, RNASEH2C, RNF122, RNF145, RNF207, RNF25, RNF34, RNFT2, RNGTT, ROBO2, RPL22L1, RPL36AL, RPN1, RPN2, RPS6KA5, RPS6KB2, RRBP1, RSPH1, RSPH14, RSRP1, RTEL1, RTP5, RUBCN, RWDD2A, S1PR4, SAMD10, SAMD7, SAMD9, SAMD9L, SAMSN1, SARAF, SARM1, SCAPER, SCFD1, SCGB1D4, SCN3A, SCN4B, SCNN1B, SCYL1, SDE2, SDF2L1, SDR42E2, SEC11C, SEC13, SEC14L1, SEC23B, SEC24A, SEC24D, SEC61A1, SEC61A2, SEC61B, SEC61G, SEC62, SEH1L, SEL1L, SEL1L3, SELE, SELENOK, SELENOM, SELENOS, SELENOT, SELPLG, SEMA4A, SEMA7A, SERP1, SETDB2, SETSIP, SGF29, SGPP2, SH3GLB2, SHCBP1, SHISA8, SHISAL1, SHISAL2A, SHPK, SINHCAF, SKAP1, SKOR1, SLAMF1, SLAMF6, SLAMF7, SLC12A3, SLC15A2, SLC17A9, SLC1A1, SLC1A4, SLC1A5, SLC24A3, SLC25A12, SLC25A45, SLC2A11, SLC32A1, SLC33A1, SLC35E2B, SLC35F2, SLC38A1, SLC38A10, SLC39A4, SLC44A1, SLC5A3, SLC67A2, SLC6A4, SLC7A1, SLC7A5, SLC9C1, SLCO2A1, SLCO4A1, SLCO5A1, SLFN11, SLFN12L, SLFN13, SLIT2, SLURP1, SMAP2, SMARCB1, SMCHD1, SMDT1, SMG6, SMIM5, SMIM8, SMPD2, SMPDL3B, SNAI3, SND1, SNRPN, SOHLH1, SP140, SP140L, SPACA3, SPAG4, SPAG8, SPATS2, SPCS1, SPCS2, SPCS3, SPICE1, SPINK2, SPIRE2, SPMIP4, SPPL2B, SPTY2D1, SRM, SRP54, SRP68, SRPRA, SRPRB, SRSF2, SRSF9, SS18, SSPN, SSR2, SSR3, ST6GALNAC2, ST6GALNAC4, ST8SIA4, STAM, STAMBPL1, STAP1, STARD5, STAT5B, STIM2, STK17A, STK17B, STK38L, STK4, STRBP, STT3A, STX5, SUB1, SULF2, SULT4A1, SUSD3, SVIP, SYCE1L, SYK, SYNE3, SYNGR1, SYTL1, SYTL3, SYVN1, TAC1, TAF4B, TAFA5, TAGAP, TAP1, TAP2, TAPBPL, TARS3, TAS1R1, TAS1R3, TBC1D10A, TBC1D10C, TBC1D4, TBCEL, TBL2, TBX21, TCF19, TCF3, TCP11, TDRD12, TECR, TENT5C, TERF2IP, TET1, TEX12, TEX14, TEX9, TGIF2, THEMIS2, TIFA, TIGIT, TIMCC, TIMD4, TIMM29, TLR3, TLR9, TM9SF1, TMC6, TMED10, TMED3, TMED4, TMED9, TMEM107, TMEM121, TMEM125, TMEM131L, TMEM132B, TMEM140, TMEM154, TMEM156, TMEM165, TMEM184B, TMEM208, TMEM213, TMEM214, TMEM217, TMEM243, TMEM244, TMEM258, TMEM263, TMEM39A, TMEM45A, TMF1, TMOD1, TMPPE, TMPRSS11B, TMTC2, TNFRSF13B, TNFRSF13C, TNFRSF17, TNFRSF18, TOP6BL, TOR2A, TOR3A, TOX, TPD52, TPH2, TPST2, TRABD, TRADD, TRAF3, TRAF3IP3, TRAF6, TRAFD1, TRAM1, TRAM2, TRANK1, TRIB1, TRIM21, TRIM45, TRIM58, TRIM59, TRIM61, TRIM73, TRMT9B, TRPV3, TSBP1, TSHR, TSLIG3A, TSPAN5, TTC19, TTC21A, TTC9B, TTF1, TTLL1, TTN, TUBA3D, TUBA4A, TUT4, TVP23B, TVP23C, TXLNB, TXNDC11, TXNDC15, TXNDC16, TXNDC5, UAP1, UBA5, UBALD2, UBE2G1, UBE2H, UBE2J1, UBE2QL1, UBN2, UBXN4, UFM1, UFSP2, UGT1A4, UMAD1, UNC13D, UNC79, UNKL, UPF2, UQCRHL, USF1, USP48, VAMP1, VCP, VCPKMT, VDR, VKORC1L1, VLDLR, VOPP1, VPREB1, VPREB3, VPS37B, VSTM4, VWA5B2, VWF, WDR33, WDR53, WDR64, WDR7, WDR74, WFIKKN2, WIPI1, WNT10A, WNT10B, WRN, XBP1, XCR1, XKR6, XKR8, XRN1, XRRA1, YIPF1, YIPF2, YIPF5, YKT6, YPEL3, YPEL5, ZBED6, ZBP1, ZBTB1, ZBTB32, ZBTB38, ZBTB40, ZBTB47, ZBTB49, ZC2HC1C, ZC3H7A, ZDBF2, ZDHHC21, ZFAND4, ZFAT, ZFP36L2, ZHX1-C8orf76, ZIM3, ZNF14, ZNF160, ZNF165, ZNF177, ZNF18, ZNF215, ZNF224, ZNF233, ZNF236, ZNF280D, ZNF292, ZNF296, ZNF317, ZNF333, ZNF335, ZNF35, ZNF350, ZNF37A, ZNF408, ZNF415, ZNF423, ZNF43, ZNF430, ZNF443, ZNF483, ZNF486, ZNF487, ZNF501, ZNF506, ZNF568, ZNF574, ZNF580, ZNF587, ZNF599, ZNF610, ZNF613, ZNF688, ZNF70, ZNF791, ZNF805, ZNF821, ZNF823, ZNF827, ZNF831, ZNF841, ZNF845, ZNF92, ZNG1A, ZNG1B, ZNRD2, ZNRF3, ZSCAN5B, ZSWIM3
